Paper: PMC3383991
Gene lists read by software from the paper's tables and supplementary files (Rummagene). Names were converted to human gene symbols, whatever the organism studied; row order is not kept.

Column: main.nxml--Gene
Caption: 24 diverse human protein domains (**Table 3**)  Genes used in biotinylation experimentsARHGEF2CBPP22CDC42CENTG1DIRAS2DIRAS1DUSP16GEMGNAI3MAP2K2 (MEK2)MAP2K3 (MEK3)MAP2K4 (JNKK1)MAP2K5 (MEK5)MAP2K6 (MEK6)MAP2K7 (JNKK2)MAPK3 (ERK1)MAPK6 (ERK3)MAPK8 (JNK1)MAPK9 (JNK2)PAK4PAK7PAK6PPP1R12B
Genes (12): AGAP2 ARHGEF2 CDC42 DIRAS1 DIRAS2 DUSP16 GEM GNAI3 PAK4 PAK5 PAK6 PPP1R12B
